Paper: PMC4498222
Source: Rummagene, which extracts columns of genes from supplementary tables. Genes are given as human symbols even where the study used another organism, and not in the table's order.

Column: dev067.nxml--Gene_of_interest
Caption: array (SAB biosciences). The identity of mRNAs with altered expression is summarized in Table **I**  Differential expression of angiogenesis genes in uterine natural killer (uNK) cells treated with estradiol (E2)VEGFAMMP9PECAM1MMP2CXCL10TIMP1CCL2IFNG
Genes (8): MMP9, TIMP1, CXCL10, VEGFA, IFNG, MMP2, PECAM1, CCL2
